Paper: PMC11528388
Source: Rummagene, which extracts columns of genes from supplementary tables. Genes are given as human symbols even where the study used another organism, and not in the table's order.

Column: AME2-7-717-s001.docx-0-Gene
Genes (5): IL18, IL6, CXCL10, CXCL9, CA10
